Paper: PMC13510552
Gene lists read by software from the paper's tables and supplementary files (Rummagene). Names were converted to human gene symbols, whatever the organism studied; row order is not kept.

Column: v1.xml-Table_5-TF
Genes (10): KLF5, JUN, RELA, STAT3, SNAI1, STAT1, FOS, NFKB1, TP63, KLF4

Column: v1.xml-Table_7-Feature
Genes (10): GZMB, IFNG, CXCL8, RENBP, PTGS2, CXCL1, CD274, PRF1, DSG2, IL6
